Paper: PMC2481282
Source: Rummagene, which extracts columns of genes from supplementary tables. Genes are given as human symbols even where the study used another organism, and not in the table's order.

Column: pgen.1000107.s002.xls-Table_1-Unnamed_1
Caption: nonsignificant trend towards association: OR = 1.16, 95% CI 0.99–1.36, trend P = 0.066 (**Table S1**)  Minor allele frequencies and allele-based association of chr 9q33 SNPs with RA.(0.10 MB XLS)  Click here for additional data file
Genes (10): C5, CNTRL, FBXW2, GSN, MEGF9, PHF19, PSMD5, RAB14, STOM, TRAF1
